Paper: PMC5830016
Source: Rummagene, which extracts columns of genes from supplementary tables. Genes are given as human symbols even where the study used another organism, and not in the table's order.

Column: BMRI2018-7601232.nxml--Unnamed_0
Caption: measured. qRT-PCR was performed as previously reported [23]. The primers used are presented in **Table 1**  The primer sequences used for quantitative reverse-transcription polymerase chain reactionGAPDHHO-1SOD1CatalaseNRF1IL-1βIL-6TNF-αNOS2COX2
Genes (8): IL1B MT-CO2 GAPDH SOD1 NOS2 IL6 NRF1 HMOX1
